Source: Rummagene, which extracts columns of genes from supplementary tables. Genes are given as human symbols even where the study used another organism, and not in the table's order.

Genes (10): ZKSCAN1, GNA12, HMGB3, TOX4, TMEM254, INTS15, GOLGA3, WWP1, CORO2A, FXR1
Column: bjc201695a.nxml--Symbol
Caption: genes downregulated (log2 ratio <−0.2) by miR-452 transfection were identified as putative target genes (**Table 1**)  Downregulated genes in miR-452 transfectants and upregulated genes in GEO databaseWWP1CORO2AGOLGA3TOX4ZKSCAN1C10orf57GNA12HMGB3C7orf26FXR1

Paper: PMC4865980
